Gene lists read by software from the paper's tables and supplementary files (Rummagene). Names were converted to human gene symbols, whatever the organism studied; row order is not kept.

Genes (5): CD4, CD8A, FOXP3, IL10, IL17A
Column: v1.xml-Table_3-Antibody

Paper: PMC13745663
